Paper: PMC4814668
Source: Rummagene, which extracts columns of genes from supplementary tables. Genes are given as human symbols even where the study used another organism, and not in the table's order.

Column: IJE2016-3797139.nxml--Group_number
Caption: 12 experimental groups with 9 animals in each (n = 9) as described in **Table 1**  Description of the experimental groupsG1G2G3G4G5G6G7G8G9G10G11G12
Genes (7): BAG6 C6orf47 CLIC1 GPANK1 MSH5 PRB3 WHR1
